Paper: PMC10844204
Source: Rummagene, which extracts columns of genes from supplementary tables. Genes are given as human symbols even where the study used another organism, and not in the table's order.

Column: 41408_2024_981_MOESM2_ESM.pdf-2-NELFB
Genes (6): SUGP2, TADA3, CEP152, PRDM9, RRM2B, SPDYE6

Column: 41408_2024_981_MOESM2_ESM.pdf-6-MCM5
Genes (18): EEF1B2, APEX1, RPL18, NPM1, COX5A, C1QBP, NDUFAB1, NME1, SRM, HDDC2, RPS3, SNRPG, RPL34, PSMA2, CDK4, RPS5, PSMA6, RPS6

Column: 41408_2024_981_MOESM2_ESM.pdf-6-RPS15A
Genes (18): RPL27A, RPL9, RPS29, RPS19, RPS3, SNU13, RPL21, RPL35A, RPL27, NOP10, RPS3A, RPL3L, RPS21, RPS14, RPS5, RPL32, EXOSC5, RPL18A

Column: 41408_2024_981_MOESM2_ESM.pdf-7-EIF4E
Genes (24): NPM1, C1QBP, NDUFAB1, CDK4, APEX1, PPIA, MRPS18B, EEF1B2, NME1, RPL18, PSMA2, SNRPG, RPLP0, HDDC2, COX5A, RPS6, LSM2, MCM5, RPS3, RPL34, SRM, ERH, RPS5, PSMA6

Column: 41408_2024_981_MOESM2_ESM.pdf-7-RPL38
Genes (24): RPL32, RPL35, SNU13, RPL24, RPL27A, RPS9, RPL21, RPL12, RPL41, RPS29, EXOSC5, RPL3L, RPS14, NOP10, RPL27, RPS3A, RPL9, RPL35A, RPS21, RPL18A, RPS19, RPS5, RPS3, RPS15A

Column: 41408_2024_981_MOESM2_ESM.pdf-8-Unnamed_0
Genes (23): C1QBP, HDDC2, APEX1, RPS3, RPLP0, NME1, PSMA2, SRM, EEF1B2, SNRPG, NPM1, MCM5, LSM2, PPIA, EIF4E, RPS5, RPL18, RPL34, PSMA6, ERH, RPS6, CDK4, COX5A

Column: 41408_2024_981_MOESM2_ESM.pdf-8-Unnamed_1; 41408_2024_981_MOESM2_ESM.pdf-9-GMR-AML1
Genes (25): RPS9, RPL32, RPL12, EXOSC5, RPS3, RPL3L, RPL9, RPL27, RPL24, RPL27A, RPS29, RPL41, RPS3A, RPL38, RPL21, SNU13, RPS14, RPS19, RPL35A, RPL18A, RPS21, RPS15A, NOP10, RPL35, RPS5
